Gene lists read by software from the paper's tables and supplementary files (Rummagene). Names were converted to human gene symbols, whatever the organism studied; row order is not kept.

Genes (5): CCL20, CXCR2, IL18R1, IL1RN, MIF
Column: v1.xml-Table_1-Gene

Genes (9): CCL20, CCR3, CCR5, CX3CR1, CXCR2, IL18R1, IL1RN, LTB, MIF
Column: v1.xml-Table_2-Symbol

Paper: PMC3378993
